Gene lists read by software from the paper's tables and supplementary files (Rummagene). Names were converted to human gene symbols, whatever the organism studied; row order is not kept.

Genes (59): ARG2, ARL5B, ARPIN, C1QC, C4B, CD276, CDHR3, CEBPA, CES1, CIROZ, CMTM4, COL10A1, COL6A1, COL8A2, CUBN, CYFIP1, DNAAF19, DOCK1, EGR3, FCN1, FHL1, GOLGA6L10, HBE1, IER5L, IFITM10, KANK1, KCND3, KCTD12, KIF3C, MAFF, MAP1A, MYEF2, MYO18B, MYO1E, NOG, NRP1, PLEKHN1, PTCH2, PTPRN2, PTPRS, RAB6B, RASL10B, RHD, RUSC2, SEC14L5, SERPINF1, SH3PXD2B, SH3TC2, SIK1, SRGAP3, STK32B, TMCC2, TMEM144, TNS3, TP53INP2, TRIM7, TTN, XKR6, ZNF385D
Column: Datasheet1.docx-4-mRNA

Paper: PMC10642340
